Paper: PMC3101357
Source: Rummagene, which extracts columns of genes from supplementary tables. Genes are given as human symbols even where the study used another organism, and not in the table's order.

Column: 18_2011_Article_674.nxml--Group_A
Caption: indicated previously that the duplicated GGAA motifs in the 5′-flanking regions of the PARG, IGHMBP**2**  Human promoter regions containing duplication of the GGAA motifs near the TSSANAPC2ARMC10CCNKCIA01CNSTCRYABEFCAB7FANCD2IQCHLAMB2MRPL32NDUFB3NDUFS3NUDT22ODF3BPDCD1PSPHSDHAF2TSPAN4VPS52ZNF408
Genes (20): AKT3, CELA3B, CHMP1A, AFAP1L2, ARMC7, ARHGAP1, CORT, C1QTNF6, ACOX3, AAGAB, AGBL5, AKAP10, TERB1, BTRC, ACAA1, COX17, CFL1, AEN, CCT6A, ALDH3B1

Column: 18_2011_Article_674.nxml--Group_B
Genes (22): DPAGT1, CYRIB, DEAF1, DEFA1B, DCAF5, TMEM255B, DEFA3, DFFA, DUX4, DEFA1, CPSF7, ERO1A, DAPK3, DIS3, DDA1, EDC3, CXCL17, BHLHE40, CRTC1, ELAC2, CYB561, ETFA

Column: 18_2011_Article_674.nxml--Unnamed_2
Genes (22): FAM153A, HDHD2, RUMY4, HYCC2, FASN, HCFC1, GPR155, GYS1, GOLGA3, GDPD2, HAS2, HERC4, FBXW2, FCHSD2, FIBP, FBXL13, FIZ1, GRB2, FAM76B, FAM89A, G6PD, FBXL6

Column: 18_2011_Article_674.nxml--Unnamed_3
Genes (22): NT5C, HSPA5, MGAT4B, HSPA8, IFITM5, KTI12, KCNG4, MYBBP1A, NUP155, NARS1, NBPF11, ITGB3BP, KBTBD4, IRF2BP1, MCM3AP, NCAPG2, MED8, NOC2L, MMUT, KCNJ2, MAPKAP1, MEX3A

Column: 18_2011_Article_674.nxml--Unnamed_4
Genes (22): PURB, PDGFRB, PGAP1, POLD4, OBP2A, RAB27A, OXT, PSMA2, P2RY14, PIGM, PLLP, POLR2L, IFT22, PHOX2B, PEX14, PITX3, OTUB1, PRELP, PAFAH1B3, PSMB1, PSME1, PEX6

Column: 18_2011_Article_674.nxml--Unnamed_5
Genes (21): SRSF4, SF3B2, NELFE, SLC2A13, PRELID3B, RPAP1, SLC10A4, SMUG1, RSL1D1, SENP1, RBM33, R3HDM2, SETD3, SLC35F2, RXFP4, RBM34, SF3A1, RBBP5, SLC3A2, SDK2, SDHB

Column: 18_2011_Article_674.nxml--Unnamed_6
Genes (20): UBXN1, TFDP2, SSNA1, TMEM127, TRPM3, TMEM161A, TRPT1, TTLL8, SYNGAP1, TTC16, SRP19, USP28, SUMO1, TOMM20, USP19, TNFSF12, TYMP, SPTAN1, TRAF1, SPATA2

Column: 18_2011_Article_674.nxml--Unnamed_7
Genes (19): ZBTB17, WDR87, ZC3H13, ZSCAN29, ZNF443, ZNF669, ZBTB32, ZBTB45, USP32, WDFY3, YRDC, VPS53, ZNF555, WDR27, CHAMP1, ZNF628, ZNF558, ZNF782, ZNF343

Column: 18_2011_Article_674.nxml--Unnamed_8
Genes (20): PSPH, ARMC10, CCNK, NDUFS3, TSPAN4, FANCD2, ZNF408, CNST, VPS52, IQCH, EFCAB7, ANAPC2, LAMB2, NUDT22, NDUFB3, SDHAF2, CRYAB, MRPL32, CIMAP1B, PDCD1
